Paper: PMC11183137
Source: Rummagene, which extracts columns of genes from supplementary tables. Genes are given as human symbols even where the study used another organism, and not in the table's order.

Column: 41467_2024_49549_MOESM6_ESM.xlsx-immue_all_markers_bycelltype-cluster
Genes (6): C2, C3, C4A, C5, C6, C7
